Paper: PMC12308658
Source: Rummagene, which extracts columns of genes from supplementary tables. Genes are given as human symbols even where the study used another organism, and not in the table's order.

Column: jiaf243_supplementary_data.docx-1-Unnamed_0
Genes (5): CAT HMOX1 SOD1 SOD2 SOD3
